Paper: PMC10712958
Gene lists read by software from the paper's tables and supplementary files (Rummagene). Names were converted to human gene symbols, whatever the organism studied; row order is not kept.

Column: elife-87510-supp2.docx-0-Gene_name
Caption: gene expression was measured using the 2−ΔΔCt method. All primers used are listed in **Supplementary file 2**  The sequences of gene-specific primers used for quantitative reverse transcriptase polymerase chain reaction (qRT-PCR)
Genes (6): ZEB2, GAPDH, CPT1C, CPT1A, ACSL4, CPT1B
